Paper: PMC9620741
Source: Rummagene, which extracts columns of genes from supplementary tables. Genes are given as human symbols even where the study used another organism, and not in the table's order.

Column: mmc4.xlsx-Sheet1-Unnamed_0
Caption: Villani et al., 2017 can be detected in the dermis (Figure S3F and see **Table S3**)  Table S3. List of genes used to identify human DC populations in the skin, related to Figure 2
Genes (28): ADAM8, AIF1, ANXA1, AXL, CADM1, CAMK2D, CD1C, CD1D, CD22, CLEC10A, CLEC9A, DAB2, FCER1A, FCGR3A, FTL, GZMB, HLA-DPA1, ITM2C, JCHAIN, LST1, LYZ, PPP1R14A, S100A8, S100A9, SERPINA1, SERPINF1, SIGLEC6, VCAN

Column: mmc5.xlsx-Sheet1-Unnamed_3
Caption: sending and receiving genes from the cell gene interaction analysis (listed in full in **Table S4**)  Table S4. Receptor-ligand interaction table for CD11c+C14+ C1 monocytes and Treg, related to Figure 6
Genes (56): ALOX5, ANXA1, APP, CADM1, CCL17, CCL22, CCL3, CCL3L1, CCL4, CD274, CD28, CD47, CD52, CD58, CD6, CD72, CD99, COPA, CSF1, CTLA4, CXCL16, CXCL9, ENTPD1, GAS6, GRN, HBEGF, HLA-F, ICAM2, ICAM3, ICAM4, ICOSLG, IL10, ITGAL, JAG1, LGALS9, LILRB2, LILRB4, LTA, NAMPT, PTPRC, RPS19, SELL, SEMA4A, SEMA4D, SEMA7A, SIRPG, SPN, TGFB1, TNF, TNFSF10, TNFSF12, TNFSF13B, TNFSF14, TNFSF9, VEGFA, VEGFB

Column: mmc5.xlsx-Sheet1-Unnamed_4
Genes (62): ADORA2B, ALCAM, ALOX5AP, AXL, C5AR1, CADM1, CCR1, CCR4, CCR5, CCR8, CD2, CD209, CD40, CD44, CD46, CD47, CD74, CD80, CD86, COLEC12, CSF1R, CXCR6, FAS, FCGR2A, FLT1, FPR1, FPR3, HAVCR2, HLA-DPA1, HLA-DPB1, HLA-G, ICAM1, ICOS, LAIR1, LILRB2, MRC1, NOTCH1, NOTCH2, NRP1, NRP2, P2RY6, PILRA, PLAUR, PLXNB2, PLXNC1, PLXND1, RIPK1, SELPLG, SEMA4D, SIGLEC10, SIRPA, SLC1A5, SLC7A1, SORL1, TFRC, TGFBR3, TNFRSF10B, TNFRSF14, TNFRSF1A, TNFRSF1B, TNFRSF25, TNFRSF9

Column: mmc3.xlsx-Human_DermMonoVsBmono-Unnamed_0
Caption: monocyte/macrophage populations in both our murine model and aGVHD patients (Jardine et al., 2020) (**Table S2**)  Table S2. Rank differential gene expression data for blood and dermal monocytes from mouse and human, related to Figure 2
Genes (274): ADA, AHR, ALAS1, ARG2, ARHGDIB, ATG10, ATG16L1, ATG5, BATF3, BCL2, BCL2L11, BID, BST1, BST2, BTK, C1QA, C1QB, C1QBP, C1S, C3, C4BPA, CARD9, CASP1, CASP2, CASP8, CCL13, CCL17, CCL18, CCL19, CCL2, CCL20, CCL22, CCL24, CCL3, CCL4, CCL5, CCL7, CCL8, CCND3, CCR1, CCR2, CCR7, CCRL2, CD164, CD1C, CD1D, CD209, CD244, CD247, CD274, CD276, CD36, CD3D, CD4, CD40LG, CD46, CD48, CD5, CD53, CD58, CD59, CD70, CD80, CD82, CD83, CD86, CD96, CFB, CFD, CFP, CHUK, CIITA, CLEC10A, CLEC4A, CLEC5A, CLEC7A, CR1, CRADD, CSF1R, CSF3R, CTSC, CTSS, CX3CR1, CXCL1, CXCL13, CXCL2, CXCL5, CXCL8, CXCL9, CXCR2, CXCR4, CYBB, DBN1, DPP4, DUSP4, EBI3, EEF1G, EGR1, EGR2, ENTPD1, ETS1, F13A1, FAS, FCGRT, FGD6, FKBP5, FLT3, FYN, GBP1, GCSAM, GGT5, GPR183, GUSB, GZMA, GZMB, HLA-DMA, HLA-DMB, HLA-DOB, HLA-DPA1, HPRT1, ICAM2, ICAM3, ICAM5, IDO1, IFI16, IFI35, IFIT2, IFITM1, IFNGR1, IKZF1, IKZF3, IL10, IL12RB1, IL15, IL16, IL18, IL18R1, IL19, IL1A, IL1B, IL1R1, IL1RN, IL23A, IL26, IL27, IL2RA, IL2RG, IL32, IL33R, IL6, IL6ST, IL7R, ILF3, IRAK2, IRF1, IRF4, IRF8, ITGA4, ITGAE, ITGAL, ITGAM, ITGB2, JAK2, LAMP3, LCK, LCP2, LIF, LILRA1, LILRA2, LILRA3, LILRA5, LILRA6, LILRB1, LILRB2, LILRB3, LILRB5, LTB4R, LTB4R2, LTBR, LY96, MAFF, MAP4K1, MAP4K4, MAPK1, MAPK14, MCL1, MIF, MME, MRC1, MSR1, MX1, MYD88, NCF4, NCR1, NFATC2, NFATC3, NFIL3, NFKB2, NLRP3, NOD2, NOTCH1, NT5E, PDCD1LG2, PDCD2, PDGFB, PDGFRB, PECAM1, PLAAT4, PLAU, PLAUR, POU2F2, PPBP, PPIA, PRAM1, PRDM1, PRKCD, PSMB10, PSMB8, PSMB9, PSMC2, PTAFR, PTGS2, PTPN22, PTPN6, PYCARD, RPL19, RTRAF, S100A12, S100A8, S100A9, SELL, SIGIRR, SLAMF7, SLC2A1, SMAD3, SMAD5, SOCS3, SPP1, STAT1, STAT2, STAT4, STAT6, STING1, SYK, TAGAP, TAP2, TCF4, TGFB1, TGFBR2, THY1, TLR4, TLR5, TLR7, TLR8, TNFAIP3, TNFAIP6, TNFRSF10C, TNFRSF4, TNFRSF9, TNFSF10, TNFSF12, TNFSF13B, TNFSF8, TOLLIP, TP53, TRAF1, TRAF5, TRAF6, TUBB, TYK2, XCR1, ZBTB16, ZBTB46, ZEB1
